Paper: PMC9536837 (part 1 of 6)
Source: Rummagene, which extracts columns of genes from supplementary tables. Genes are given as human symbols even where the study used another organism, and not in the table's order.

Column: elife-74263-supp7.xlsx-HOX-GENES-Gene_Name
Caption: from TSS ranging from –1–1 kb, log2FC cutoff = 2 and p-value<0.05; Figure 8D, **Supplementary file 7**  List of ATAC-seq peaks associated with gain or loss of chromatin accessibility following TBXT depletion in hESC-derived NMPs.Gene Ontology Biological Processes enrichment analysis, list of HOX genes as well as other genes (padj<0.05 log2FC>|1|) affected by TBXT depletion and are associated with changes in chromatin accessibility are also included
Genes (16): HOXB1, HOXC8, HOXD3, SHOX2, HOXB8, HOXA4, HOXA9, HOXB9, HOXA2, HOXC6, HOXC4, HOXB3, HOXD9, HOXB6, HOXB13, HOXB7

Column: elife-74263-supp7.xlsx-Accessibility_Loss-Nearest_Ensembl
Genes (1996): GINS3, AIF1, DCAF12L2, SEMA5B, TGFBI, CD2, KLHL32, GPR6, S1PR3, NTM, H1-10, SLIT2, TATDN1, TNS4, CNTLN, LRRC55, CYP7B1, LEF1, CEACAM8, PIK3R1, NRXN3, PIK3C2B, SATB1, STK31, SCML4, CALN1, SH3PXD2B, ASS1, CUEDC1, FSCB, KCNJ3, SIX2, RAB33A, MDGA1, RAP1GAP2, PPP1R3C, CPA4, KCNE4, CLEC4F, SS18, ZNF423, SAXO1, UGP2, KLK14, CP, POU4F3, SLC25A26, SCN10A, MYBPC1, LDB2, SLCO3A1, ITIH6, AFDN, FHIT, ANOS1, PALM2AKAP2, DCN, FGF17, FBLN7, GALP, RUNX1T1, SGSM1, PRPF39, TWIST1, GARNL3, SYTL5, NSDHL, BCKDHB, TYRP1, GUCY2F, PKHD1, LRATD1, CPA1, DLX4, SNX19, CACNG1, RAPGEF1, DTNB, SMARCA1, NID2, SNTG1, ACTL6A, DOCK1, SYF2, NF2, CPNE8, CFAP61, CSMD2, GDNF, THSD4, ACVR2A, GLDC, IPCEF1, LRATD2, IFT57, CLDN24, ACSBG1, ADAMTS17, MYOF, ENTHD1, SUSD1, ZNF536, CHD1, CTSH, UBL4B, FAM133A, PDCD1LG2, VWA2, BCL2L14, TNFSF15, CKM, DNAJC10, ZNF774, MYO1D, ACTRT2, MSN, SETMAR, TTC39B, HOXB6, AKAP12, LMX1A, VAV3, COL13A1, ETS1, ADPGK, RNF24, GALNT10, ZNF367, PPARGC1A, SCARB1, ABCC6, BEX3, CSMD1, MINK1, MSX1, EGFLAM, PLCL1, DNAJC5B, SLC16A7, PLAC8L1, HDAC8, HOXD3, GAP43, CDIPT, VCX2, RRBP1, WDR11, INPP4B, SGMS1, LAMA1, SFXN1, SEC14L1, IFFO2, CPE, GIT2, MAP1LC3B2, ZC3H8, SERTAD2, CACNA1I, STARD4, DNAH14, EVX1, SPATS2L, SHB, CNTNAP2, EYA4, ZNF592, MGMT, SLC8A3, R3HDM4, S100Z, CCDC88C, MESP1, PFKL, FRMPD4, GLP1R, KCNIP4, GLIPR1, MAPRE2, CELF2, C14orf180, CNIH3, CEBPZOS, QDPR, NAA35, PALD1, FTMT, SH2B2, NBAS, HOXC4, NTPCR, TRPV3, DNAJC25-GNG10, SPATA31D1, AIPL1, NOL4L, EIF4E, GPNMB, ZMAT1, TLE1, TSHB, ROR2, ATP6V1G3, PREP, FOXA1, PBX1, ASTN1, LHFPL2, CNTN6, ADCY9, BHLHA9, NTN1, RIN2, GATB, HGF, DNASE1L3, DNAJB2, ERN1, SORBS1, MID1, BIN1, MMP21, DLEU7, REPS1, KCNN3, NCOR2, A2M, TMTC2, HAPLN1, WDR27, RFPL4B, MOBP, CCDC141, SFXN5, CUBN, PXYLP1, NOS1AP, RPA4, EXOC4, CFAP410, ABCG2, GCNT4, CACNA1A, KRIT1, TMEM150C, NMNAT2, FZD6, DMD, UBE2E1, PBDC1, ELMO1, WNT2, BAIAP2L1, FSHR, ASNS, SERPINA5, FANCB, GFRA3, SERP2, DYRK1A, NAT2, BMAL2, LANCL3, MTF2, FYN, PRDM15, CHSY1, TRAPPC2, BANK1, GCK, CDH2, LINGO1, DDX18, OTUD7A, SLC6A18, HPGD, GOLGA6A, BCKDK, EPHA6, DAPK1, CPN1, SLC41A3, TRPC7, NR2F2, INHBE, PDIA5, WNT2B, PHF19, OTUD1, NAGK, NIPAL2, CHST1, YEATS2, GRK7, HIF1AN, PASD1, COLEC12, FAM181B, MCCC1, C7orf33, TMEM163, GMPR, ANKRD46, ALPK2, TMEM9, PRSS1, SAMD3, C14orf132, TEX29, GPC4, BLCAP, ZNF618, HSPA9, PTPRR, PARP1, NOG, APBA2, SYNDIG1, ZNF518B, SMARCA2, SFR1, DOC2B, AP1S2, ZNF521, ANO3, SEMA6D, HMCN2, TENM1, CDC50B, KLHDC4, TJP1, PLAC8, WDR64, IGF2BP3, SLC2A10, ZFR, XAF1, ZNF362, BCHE, CLMP, UNC5C, TGM3, MACROD2, PARS2, CFAP91, ATP5PO, ELMOD1, RHEBL1, ATP5MC3, IYD, DIPK2A, ABI3BP, NFIL3, PSMC1, MCHR2, GATA4, PSTPIP1, TMEM154, TSKU, PRNP, CPHXL, MYRIP, MARCHF5, PRR5L, NELFCD, RBP1, RASGRF2, MAGEA10, PACSIN1, MYLK3, KDM4C, LY6G5C, PARP8, RBM19, ECEL1, PTPRM, MGST2, CDK6, PCDH10, WSCD2, SLC7A3, COX4I2, GREB1, HSD17B3, GALNT8, MCF2L2, PXDC1, TMEM177, C18orf54, CNOT6L, CDC42BPB, NFYB, CNBD1, NUAK1, KANK1, GFRAL, HSPB1, KLF6, GIMAP6, CWC15, SYAP1, MEAK7, NTS, ERGIC1, KLHL29, TEX13C, FAM240C, HAAO, NRG1, NAV1, TENT5D, RAB10, ZNF385D, ALDH1L1, DMRTB1, ST6GALNAC3, GLRX3, SURF4, MYLK, GRIN2A, GALNT7, SMCO4, GLIS1, STARD8, STT3B, HOXB13, TRABD2B, FZD10, RPS14, ATF7, CYB561D2, BCAR1, PPIB, RGSL1, PAK3, SNAI1, RHOBTB1, CADPS2, TRPC5, ARHGEF26, SLC9A8, CNOT11, GZMB, GNAL, APP, KIAA0232, PXDNL, AKAIN1, GPR135, CTTNBP2NL, SPIN1, KBTBD12, DSG4, DMRT2, RBBP8, CCNB2, CCSER2, ZNF462, AXIN1, TCF7L2, ATOH8, ACER2, GPC5, FBN1, UBE3A, ZNF704, TRIM29, EIF4H, CDX4, TIAM1, DPYSL3, SLC24A3, EEA1, ALDH1B1, ST8SIA3, MOAP1, PHC1, XIAP, GUCA2A, PTPRA, EML4, BIRC3, PPP6R3, EVPL, LYPD6B, ABLIM3, RCSD1, AGAP3, IL1RAPL2, CEP112, MECOM, IKZF1, PRR9, TGIF1, SORCS1, CDH11, DDX60L, ZFAND3, LOXL1, OR8G5, TAF2, FCN1, BAZ1B, MAF, OPCML, CARTPT, HOXB9, SLC2A1, TGFBR3, HFM1, SDR16C5, EPB41L4B, SPACA3, SYN3, LHX9, INVS, DOCK11, N4BP1, WWOX, PDE11A, PGM1, PLP1, LRRC8D, HMHB1, CDCA2, KLHL2, CEP85L, GCOM1, CAVIN2, APOA1, TFAM, SOWAHD, ADAMTS14, CYP11A1, GFOD1, PC, LRP12, GEM, HOXD9, ISM1, RIMS1, GTF3C1, PDE4D, SOD3, AP1AR, PGF, ATXN7L1, CD101, RNF144A, DHX35, SLC32A1, HRG, PRDM5, DDX47, SH3GL2, SP4, MPHOSPH6, C17orf67, SPANXN1, XIRP1, MOB4, KCNIP1, ECE1, PUS10, MAP4K4, RASL11B, CLDN23, TCP11, EPC2, KCNS3, TMEM87B, PDLIM1, LIPC, MINAR1, KIF26B, FOXB1, PACRGL, LTA4H, ASXL1, HOXC6, CNOT2, SRPK1, TRIM56, FGGY, MTMR11, LIMCH1, RNF152, IMPA2, FGF16, SMYD2, PCMTD2, GNAZ, APPL2, NHLRC1, RBMX2, VPS8, GRIA1, ZNF831, ZDHHC17, ATPSCKMT, ELN, MAGEC2, ANKRD60, IFITM3, CACNA1D, RHBDF1, INSC, RBM20, ZCCHC24, TMEM186, TEX14, ZNF627, SNX16, FAM181A, IL1R1, TBX3, EPHA3, CCDC180, CLINT1, P3H2, LIMK2, PDGFC, FAM169A, MFGE8, OVOL2, SYT1, PHEX, ACTC1, KCNK16, HNF1B, MUC15, SPTBN1, SMYD3, TPRA1, PNPT1, SERINC3, MYL10, MAPK4, BLOC1S3, CNEP1R1, HOXC8, MAFB, OIT3, SLC35H1, DNAJB6, CSTF2T, ARF1, NRXN1, TSPAN15, SIPA1L3, GTF2H5, CA12, GMCL1, TAF1B, BRINP1, CERS4, CAPN3, DYNLL2, HTR1E, CCKBR, PTPN3, TMPRSS5, CTDSPL, ALX4, TRIB1, KDM3A, RAB5IF, TANC2, PRKCB, KDR, IRX1, COX7A2L, TACC2, PRPH2, ST6GAL2, SP110, DENND1A, FKBP6, MSI2, CCDC196, PPP1R14C, ALDOB, CREB5, CRACR2A, PAPSS1, MTMR2, MVK, CHI3L1, PBOV1, MCFD2, FMN1, P2RY14, POFUT3, PCSK2, ADGRL2, JAKMIP2, FRMD7, TNRC18, TP53BP2, CADM2, EPHB3, SPATA32, ACSL5, TMPRSS4, EGR3, ATRX, SGK1, PTCH1, RASGRF1, LPIN1, PCARE, TBL1X, ZNF564, COL17A1, ST3GAL4, OLFM1, TMEM47, DCAF4, LRFN5, GRK6, DICER1, PHACTR1, FTHL17, HSD17B7, C8B, SLC24A5, RBFOX1, STEAP1B, SLC15A5, UPB1, CCDC182, CCL4L2, TBC1D2, RPS6KA2, ABTB2, CDK17, INSYN2B, KLF9, ANKRD7, CENPO, SACM1L, DCLK2, GP2, WDPCP, HNRNPD, AFF1, AGTPBP1, DNPEP, RASGEF1B, GRPEL2, SPATA7, ISYNA1, TFAP2B, CLEC3B, MYO18B, HTR7, CA10, CHD7, ABTB3, CLDN2, WNT5B, CD34, MYL2, PKP1, SLC14A2, DAGLA, XYLT2, GARIN1B, VCX3B, SLC30A8, FARSB, TIGD2, USP9X, MCTP2, PTPRO, DCLK3, CBLL2, RPH3A, CYBRD1, SLCO2A1, DUSP14, TBX6, PTX3, KIAA1671, SLITRK6, TIMCC, HSD3B2, NTRK2, SHOX, VGLL4, TIMP3, BPNT2, PLEKHA2, NOX3, NR1D2, GCNT2, CAP2, CD99L2, CDKN2A, SFMBT2, TSC22D3, ACAN, CHRM4, ADRA1B, TLE4, MEX3B, MAN2A1, PTH1R, IL13RA1, CD9, JAG1, PPP1R37, HS6ST1, SMIM10, GREB1L, IL6, TAPT1, LY6H, GPIHBP1, RIBC2, DBX1, ANKRD23, NHS, MN1, CDC7, KCNU1, FAM124B, CRACDL, PCDH9, CHRDL2, ADAM18, CCN4, HPSE, TANK, DDX60, NAP1L1, KCNMA1, MYH3, CHD6, SLC45A3, NEBL, ZBTB10, NPPA, CACNG2, BDKRB2, SHISA6, ACTR3B, TSNARE1, TRMT11, CIROP, LDAH, SLC60A1, TMPRSS7, PON1, PDZRN3, CASP7, DUSP4, ZNF860, SH3YL1, KY, CCDC83, MERTK, MEGF9, TAF7L, DNAJC21, SLC60A2, EOGT, RALGAPA2, IGSF21, ATP6AP2, MYO18A, KCNH2, SPARC, KCNG1, CBY2, ZIC4, ARMH1, DNAH1, KCNC1, TSHZ1, EEF1AKMT1, KITLG, APLNR, HACD2, SPRED2, CELSR1, LIFR, TPBG, SRSF6, IPPK, CCDC150, IL4R, FAM170A, MAPT, TWF1, PLAAT3, CPXM2, GSG1L, MRO, NPVF, TMPRSS11E, SMAD3, SUSD4, ABLIM2, TNNI1, LRRTM1, SLC25A51, SLC6A5, ACTBL2, ARHGAP25, KCNN1, RAB35, ZNF316, CD2AP, PIP4K2A, BPIFB1, CLCA4, PWWP2A, IQSEC1, DUSP5, CXCL1, DOP1B, PLAC1, CHRDL1, ACKR3, TNIP3, PRAG1, PRKCH, KCNJ6, ALK, THAP12, SCARA5, FGD4, FMNL2, CACHD1, C11orf87, FAM171A1, TNFRSF21, PDK1, VLDLR, PRF1, CPLX2, TBC1D22A, GMDS, PIGN, CPM, UNC5D, CTBP2, MLYCD, ASAP2, LRRC4, C6, RAI14, RPS6KA3, DHCR24, KRT77, RIPPLY2, RASL10B, ICE1, HES1, PRELP, CD83, ELK3, LANCL1, TM9SF4, TENM3, PLEKHG3, ABCG1, FGF18, SLC1A5, SH2D1B, EXTL3, ERCC4, PHF24, JARID2, B3GAT2, HSPG2, SLC25A24, ASB18, TNFSF18, PPP1R17, C11orf58, NEO1, NBEA, IL23R, MYT1, NEURL1B, OR10D3, SDK1, RAPGEF5, PXN, CTH, WLS, PPP2R2B, CSF2, PWWP2B, UGT8, LMBRD1, TTC23, RUNX3, TNFRSF11B, GLUD2, ADD2, PNLIPRP2, CAMSAP1, DPF3, CSK, SH3PXD2A, FGFR1, APLN, MANF, RFTN1, AMPD1, PDZRN4, ITGAV, NOS1, SLC5A1, TG, NDST1, VPS37A, LRRC18, C1orf94, ADCY1, EBF2, SACK1B, NDRG1, SORBS2, IFNA21, TRIB2, ARHGAP32, ARHGAP28, ZNF385C, RGS3, ABCC3, ITPKA, PRPF40A, MYEOV, NR6A1, UQCR10, HCN1, TMEM235, KLHL14, CABLES1, SPMIP10, HTR1B, EPS8L3, SUCLG2, ACTRT1, ARG1, GHR, DNAH9, THBS1, CCDC33, TRMU, NEDD9, ABTB1, KIAA1549L, MYF6, TAF9B, TMEM132B, PURG, POP4, GSTM3, CECR2, PTPRG, OR5H15, COL21A1, CHST2, SLC47A1, RPL21, HPS3, BCAR3, FGFBP1, HOXA4, RAB38, OSBPL9, TIAM2, ADO, TLR10, SERPINE2, ZNF608, CDKL3, FAT2, UQCRFS1, SLC7A9, LMNA, TYW5, TJP2, SPOCK2, ZFP57, CCPG1, LPP, NRDE2, TNNT2, CFDP1, INTS10, ART1, DAOA, WAS, SIRT5, LRP6, DCP2, HACE1, STAG2, ZBTB16, TRERF1, SHROOM4, ST3GAL1, MEIKIN, C4BPA, TEX51, WWTR1, MAP3K8, ATP4B, CD96, ZFHX3, TSPAN5, C7orf57, TGM2, TOX2, FOXC1, HABP2, CPXCR1, SLC39A10, ME3, KHDRBS3, PHIP, WNT5A, EEF2KMT, PCDH19, LFNG, ITPR1, CLIC5, DRC7, KCNMB2, SLC30A1, CYB5R3, MYOCD, RELT, HMGB3, CARMIL1, MMP13, RAB11FIP4, SPPL3, STH, NAXD, CD82, CES5A, MICAL2, SACK1D, CLK3, NUP35, ISL2, SCUBE1, TAS1R2, LRRC1, POLR1A, LMAN1, SOX9, SEMA3E, HRH2, SLC25A37, TENT5A, ALCAM, FGF4, TNFRSF19, SPIN2B, PBX3, MSGN1, DUSP22, UTF1, HOXB3, GC, ARHGEF28, IL1B, BMAL1, GLI2, SLC25A13, CAPN8, TEX2, CHRNB4, MCC, TNFSF11, RERE, P2RX1, CHST12, DOCK2, WNT8A, CIMIP6, TXLNB, NPY, SEPTIN11, HOXA9, POM121L12, CDCP1, SNX9, TAC4, CXCR4, NAF1, PDE10A, ATPAF1, C3orf49, COPS8, FGF19, TNFRSF18, RTN4, CDH4, AFF2, FDX1, PIPOX, CTNND1, MBD2, CCL18, NR5A2, GALNT13, MAP3K20, GALNT14, EFCAB10, ADRA2C, PPP1R2C, TENM2, SIPA1L2, PKNOX2, PKD1L1, RARB, RPS6, PODN, TPO, MLXIP, FABP5, MARCHF4, CYP3A43, TSSC4, PODXL, ABRAXAS2, LGALS3, AIG1, DHX15, DKK3, TOR1AIP2, KIAA0825, COL22A1, PCDH15, PDZD2, PTPRB, ETV6, RINT1, RPL38, MAP6, RIOK1, KIAA1217, EXPH5, TSPYL5, C10orf90, BCL11B, TP53AIP1, CASK, TTN, ASIC2, PPIE, GPR26, NEUROG3, NOTCH4, CHIC1, TBC1D26, TNFAIP8, TSEN15, TMEM233, SPATA18, RPGRIP1, SALL3, ENTREP1, PEPD, DPEP1, SLC22A16, OLFM2, CPA6, KCNJ8, FAM193B, DGKQ, EPHA7, DCTD, SLC41A2, MACROH2A2, FEM1C, FBXO33, LHFPL6, STX8, ANO10, LRFN2, MTSS1, LY96, COL11A1, LINGO2, HOXB8, CDH19, FAM20B, SMC6, ATP2B4, CHST13, SIPA1L1, LDLRAD4, ANXA4, THY1, MSANTD4, EPHB1, USP38, LBH, RBM24, MAPK13, SAMD4A, HOXB7, PRR23E, CCNG1, LRP1B, CADPS, BICRA, SH3KBP1, ITPK1, ACAA2, MAP3K7, FRMD3, TAB2, TBC1D5, ANG, CA8, GCSAM, NKX2-8, ST8SIA5, WSCD1, FAM9C, EFCAB11, CACNA2D2, ACTL8, PLAAT5, SMNDC1, CDH13, C1QL2, C6orf118, ABCB5, SLC8A1, CALCA, ATAD2B, ETV4, BNIP5, MAP2, OLFML3, TMEM38B, TFAP2C, C3orf52, ZNF280C, RIC3, NRSN1, TWSG1, ANXA13, EML1, VDAC2, ANK2, PMCH, ABLIM1, FGF14, HRH1, MALSU1, MDH1, EDAR, NEDD4L, CSMD3, TESPA1, KIT, MSRA, CDH20, NEURL3, TCF3, CPEB3, ABHD12, MAPKAP1, SLC39A11, DEUP1, NELL1, KCNJ5, CNKSR3, SLC36A1, PLA1A, ATP6V0D2, PLXNA2, ZIC3, SH2D1A, SMKR1, KCTD12, KRABD3, HHIPL2, ZC3H12D, MAOA, SCN5A, SOX14, KRT8, HMX1, PARP11, STK39, IQGAP2, TRMT9B, TINAG, KAT6B, CLEC2L, HHAT, DET1, SNX13, NNMT, GPR119, UBIAD1, INPP4A, TAX1BP1, ABRACL, ITGB5, FLVCR2, KLF12, TTLL9, PLEKHA5, CSF1R, CAPZA2, SMUG1, FIBCD1, KLF3, LINC02210-CRHR1, NCKAP5, GAS7, SLAMF8, CCDC185, RIT2, MICU2, GTF2IRD1, MLLT3, KRT71, LRMDA, ABCC1, COX7B2, DUSP6, GTF2I, PLD5, SOCS1, USP43, MREG, ZNF611, MME, IGDCC3, CLXN, FAM120AOS, GRIK5, TDRD15, MIXL1, SIAH3, LGI1, CDH8, PCGF5, WARS1, NGRN, TRIM32, DAP, PRTG, UQCC2, RAP2A, GSG1, MRPL3, OR8B12, SLC10A2, EYA2, FOXP1, DRD2, STOX2, UQCRHL, OAS1, UBE2U, NEU3, EFHD1, QRFPR, SIM2, ANK1, ARID5B, DTNBP1, PGCKA1, CLSTN2, AXDND1, MESP2, SPECC1, CASZ1, IDS, H3C12, CHGB, OGFRL1, LOC124906010, LGSN, SPATA13, ADAMTS15, TBATA, COL28A1, NRP1, NFATC2, MPP7, RASEF, WWP1, FAM135B, PTGES, C5orf58, SOX6, ITGA5, GREM2, SGPP2, TCF4, ENTPD4, CAMTA1, RNF146, RGL4, C3orf22, SLC22A23, CNKSR2, CMTM7, GBA3, ADAM7, EYA1, SEMA3G, GSX1, SCG2, GPR137B, PTPN22, GAB4, PLB1, TNFRSF9, HSPA12A, MYOM2, LBR, PLEKHO1, FASLG, CORO1A, TMEM132D, FOXO3, SLCO4C1, NDST4, TRIM2, KCNJ2, UBE2V2, FBXW12, GABRB3, SERPINA1, TNIK, LAMA3, RHOU, KRTAP5-7, ARMC3, HLF, TRIO, SLC9A9, DPYSL2, FAM241A, RAP2B, PDE2A, PHLDA1, SFMBT1, SCHIP1, TMEM117, MFHAS1, LRRC53, CAB39L, VEGFD, CT83, TRAPPC9, STC1, PHYHIP, TM4SF4, DDX59, CRLF2, C4orf50, GTF3A, LVRN, TOGARAM2, FLNB, MEIS3, CXorf51B, SEPTIN9, NARS2, ECRG4, ZC4H2, TRAM2, BEGAIN, ALG10B, EGLN3, RUFY4, MACF1, SLC24A2, KLF13, CHAC2, SOX3, LMO2, FOLH1, NMBR, PALLD, PARD3B, IL6ST, BTNL3, CPA2, CFAP418, FAM76B, ARL4A, PABPC1, NXPE2, SYPL1, GRSF1, BAZ2A, WFDC3, CBLN1, NRP2, FAM9B, SORL1, FAT3, KANK4, PAMR1, FBLN1, GSE1, CADM1, ULK4, CRTAM, NRBF2, REG3A, ADAR, BPIFB2, KRT19, RGS10, VGLL3, SERPINB5, TGFA, TXNDC16, HES7, VSTM2L, SLF2, ZC3H12C, MAP2K6, INSIG2, ABR, COL19A1, LOXL4, ABHD4, SLC15A1, KLC2, RPS6KA5, RGS7BP, BPIFB3, ZCCHC9, SDC1, APOL4, RTP4, FCGR2A, PRIMA1, HEXB, SLC43A1, SLC25A18, RAPGEF4, SND1, SRSF11, CHRM2, SYT10, NEU4, SPRY2, SHOX2, SLC16A2, ZNF664, SERPINA10, MAGEF1, DLG2, RXFP2, RENBP, LRRC14B, SNRPN, ADAMTS9, FMOD, NKAIN1, ARHGAP24, RSPO3, RBFOX3, GFRA4, PNMA6E, CYB5D2, EPHX2, RBP3, FGF8, XKR4, DLC1, PPIF, CCND2, HDAC9, LRTM1, METAP2, PRKCE, TM2D3, ICOS, DNAAF6, CWC27, PPARGC1B, STK17B, GINS1, CFC1, ENHO, EFNB1, NSUN3, CCDC34, CTXN3, GYG2, AFAP1L2, LRRC52, GDAP1L1, TMEM247, FRMD6, SLC1A7, ATG16L2, SHISA9, RAPH1, TMEM178A, EDIL3, IGSF11, CYP27C1, TEAD1, ATXN10, CHRNB3, QTMAN, COLGALT2, PJA1, CHMP6, RAB3B, PRSS3, GNAQ, ST6GAL1, TOP1, RYR3, TNP1, FZD1, TOM1L2, KIAA1210, HOXA2, MRPL33, ASXL2, KCNK5, TERF1, ARHGAP42, PCP4, CHCHD6, SPTAN1, SPACA9, STARD13, APCDD1L, RFXAP, DACT1, SPEG, POMT2, NEURL1, PDE9A, CTNND2, CHAT, UNC5A, DYSF, PKD2L1, ST8SIA1, R3HCC1L, RGS17, FGF1, DLGAP1, MYH13, TSHZ3, PTPRD, TLE3, EPHA4, JCAD, IQUB, FOXB2, SLC36A4, MTPN, TMTC4, ZWINT, MBNL1, SMPD3, MBNL2, CCR7, PSMB5, NUDT6, CSNK2A3, PTN, B3GLCT, NHSL2, CLEC16A, HAND1, BMP2, CACNA1E, RNF217, KCNA5, LRGUK, RTL6, IGSF3, BET1, GJA1, PREX1, HSPB8, RCAN2, ARID3B, TFG, GBX2, PDE1A, CYP26A1, CYP51A1, MTRES1, TACR3, CCDC81, RSKR, DDX10, RABGAP1L, FRMD4A, ZC3HAV1, KIF6, IRX5, USH2A, FAM222A, PRUNE2, MCCC2, VGLL1, ARHGEF9, PRICKLE1, CHD9, SPATA6, SH2B3, REG3G, HSPH1, ATF7IP2, PMEPA1, FBXO15, CCR3, SLC24A4, FBXW4, ENPP6, GLRA2, SH3GLB1, MEOX1, DCHS2, RAD51B, CHMP4B, ADGRL4, CAPG, MAGEA6, TMEM106C, ANKRD50, RTN1, SMAD1, SKA1, TRABD2A, BUB3, CCL26, OSBPL1A, TNNT3, NKAIN2, SPSB4, MEF2D, SMG9, CTTN, RAG2, TRHR, WSB2, AHSA1, SGCD, C7, HSP90AA1, COL24A1, HECW2, HPS1, GTF2A1, SMIM20, SULF2, EFNA5, PSMB1, HSPA8, FGFR2, LARS2, RGS21, TLR4, HGFAC, CUL4A, DACT2, PCDH7, GRIP2, DNAJC1, TNR, DPP10, GRIP1, RGS12, CYP7A1, KAZN, SCD5, PHF7, NOL4, GRIK4, FGF3, RRP15, RBFOX2, SPAM1, NMU, SPARCL1, KAT14, RIPPLY1, NPSR1, DAB1, GRIK3, GPD2, USP13, ARHGAP18, MXI1, CAMK2B, METTL21C, IGFBP7, RASSF5, LZTS1, KLF4, GRXCR2, CCDC148, CHODL, ECHDC3, PCSK1, PTK2B, PELI2, ISG20, ADCY2, SLC5A11, DUSP26, LRP8, NECTIN1, ALPL, KCNA1, USP46, VIT, PACRG, KIRREL1, MPZL1, ATXN1L, PRKCZ, JAG2, S100A10, LRP5, KAZALD1, CTSO, DES, GDPD5, PPM1H, PRCP, AP1G2, ARFGEF2, CYYR1, TUSC1, HDLBP, ARC, FLT1, EDDM3B, UBTF, IER3IP1, KLHL35, EYS, C1GALT1, TCERG1L, CPXM1, ARHGAP40, TSSK1B, GYG1, SDK2, PTPRS, CCDC112, NUAK2, SLC35F6, CYRIA, KIF4B, LETM1, ABCB4, CD6, COX18, PAX2, CAPN13, PHF14, DTYMK, ABCD3, H1-0, BMPER, PDCD6IP, WNT3A, CDH1, CITED1, LONRF2, CERCAM, MTMR1, KRT72, SLC13A1, MYOM3, CCIN, AXIN2, MCEE, NOVA1
